Gene lists read by software from the paper's tables and supplementary files (Rummagene). Names were converted to human gene symbols, whatever the organism studied; row order is not kept.

Genes (16): HS3ST4, PHLPP1, SMARCE1, PRDM16, ZFHX3, FHOD3, SH3PXD2A, SMYD3, SLC44A2, DENND5A, HTRA1, CDH13, NRXN3, RNF43, COL4A1, ZBTB7C
Column: ACEL-24-e14427-s001.pdf-2-Gene

Genes (20): MEGF10, STXBP5, RERE, CDK6, FARS2, ANK2, ZNF318, PPFIA4, ITGA6, THADA, NRP2, CASZ1, FGGY, CHEK2, FGG, NOS3, DLGAP2, CDKN1A, CLVS1, PRDM16
Column: ACEL-24-e14427-s001.pdf-3-WNT2B

Paper: PMC11984664
